Paper: PMC10092710
Gene lists read by software from the paper's tables and supplementary files (Rummagene). Names were converted to human gene symbols, whatever the organism studied; row order is not kept.

Column: JGC4-32-18.nxml--Gene
Caption: significant effects on quality of life and morbidity (Cleveland Clinic, n.d.; Tables 5 and **6**)  Case examples of variant classification upgrades from VUS→P/LP Dx and Family Hx are at time of initial classification. Treatment times range from prior to initial classification (denoted by *) or at time of initial classification. Follow up occurred after initial classification, or after reclassification (denoted by **)BRCA1BRCA2CDH1CHEK2MLH1MSH6SDHDPMS2
Genes (8): BRCA1, BRCA2, CDH1, CHEK2, MLH1, MSH6, PMS2, SDHD
